Paper: PMC8465124
Gene lists read by software from the paper's tables and supplementary files (Rummagene). Names were converted to human gene symbols, whatever the organism studied; row order is not kept.

Column: biomedicines-09-01268.nxml--Host_Gene_and_Intron
Caption: pairs in the following section. Other functionally characterized miRNA-host gene pairs are listed in **Table 2**  Functionally associated miRNA/Host gene pairs in cancerHOXA9TRPM3ARBB1EVLH19PVT1GDF15ERBB2
Genes (14): ABCF1, CPSF1, DHX30, ERBB2, LRP1, MGAT4B, NELFE, NOP56, PLEKHJ1, POLM, RPS6KA1, SCRIB, TLN1, VWA5B2
